Paper: PMC5118697
Gene lists read by software from the paper's tables and supplementary files (Rummagene). Names were converted to human gene symbols, whatever the organism studied; row order is not kept.

Column: srep37478-s6.xls-Annotation_summary-Gene_name
Caption: Supplementary Table S5
Genes (290): AK3, IDI1, ETHE1, HSPA4, CPOX, THEM4, RPL11, CAP1, ACSF2, PYCR2, RPL18A, CCT3, LONP1, FASN, MTOR, PRORP, RPS2, NT5C, IDH3A, HSPD1, TFG, IVD, RPL8, MRPS27, ATP5PF, SUCLA2, ECH1, DAP3, LAP3, PKM, ATP5F1C, ACLY, DLAT, HSPA9, BCAT2, NDUFV1, S100A4, ATP5F1E, RPL17, RPN1, MRPL12, ATAD3B, COX7C, HSP90AB1, PPA2, ALDH1B1, HSP90B1, MRPS22, UQCRB, NFS1, CNP, MGME1, PDIA4, MRPL19, S100A10, CCT6A, ACTN1, STOML2, ALDH9A1, RPS8, KGD4, GSR, ENO1, IMMT, LACTB, CS, ALDH6A1, ATP5PO, HADHA, HSPA8, NDUFB6, PPIB, PAICS, CALM1, RPS5, PRRC1, NIPSNAP1, TUFM, MECR, NME2, VDAC1, HIBADH, MTAP, RAN, DDT, PHB2, RPS3, MMAB, SUCLG2, CCDC51, IDE, RPS7, PCNA, CRYZ, FKBP4, VDAC2, VDAC3, SLC25A6, ALDH7A1, ATP5F1D, KRT19, CKB, XPNPEP3, D2HGDH, ATP5PD, KRT1, GATD3, COX4I1, HDHD5, ATP5PB, ME2, OXCT1, RPL9, ACO2, SLC25A5, ACAT1, CYCS, SDHA, S100A6, ACOT9, AFG3L2, ANXA2, GLUD1, PHB1, NDUFA7, TCP1, FLNB, ALDH5A1, HDHD3, GAPDH, SSBP1, H1-2, PLEC, OGDH, FH, ACADVL, HARS2, HSP90AA1, ECI1, CCT5, OXA1L, L2HGDH, HSPE1, NDUFA9, NPEPPS, PGAM1, SUCLG1, ABHD10, SOD2, ACAA2, RPL10A, MRPL39, SLC25A24, RPL13A, MRPS9, GOT2, EARS2, MRPS31, EEF2, NDUFA12, AUH, POLRMT, RPL23A, IDH3B, ATP5IF1, HADHB, H2BC12L, GSTK1, OAT, HADH, MT-ATP8, PPIA, SLC25A1, EEF1G, DECR1, UQCRC2, AKR7L, BPHL, MDH2, IARS2, ALDH18A1, PCK2, CA5B, DHRS2, LRPPRC, ACTN4, DBT, CCT7, MRPL45, GLS, PITRM1, DNAJA3, HIBCH, TMSB10, LDHB, MRPL47, NARS2, STIP1, PSMB3, RPS27A, NDUFA5, P4HB, C1QBP, MTHFD2, ALDOA, FASTKD1, MRPS18B, MRPS35, ANXA1, YWHAE, ATP5F1A, AK4, GPI, PMPCB, ALDH2, PARK7, GANAB, DLD, PDE12, RPS25, DLST, RPL6, H2BC13, ATP5MJ, PPIF, RPL14, CCT8, FAHD1, CISD3, UQCRH, ALDH4A1, ATAD3A, ECI2, ETFA, RPL23, STRAP, TUBA1B, PRDX1, KRT8, EZR, SLC25A3, MDH1, H4C1, YWHAG, UQCRC1, RPS13, MCU, CFL1, YARS2, HMGCL, GFM2, THG1L, CLTA, HSPA5, ATP5F1B, CLTC, NSUN4, GRPEL1, LDHA, ADPRS, RGS9, SOD1, SHMT2, SARS2, ATP5MG, H3C15, COX5B, SQOR, YWHAZ, IDH2, ACOT13, RPS21, H2AC6, PSMD2, ECHDC1, SLC25A13, PNP, NPM1, NDUFA10, RPS9, MTHFD1L, ERLIN1, PGK1, PFKP, TRAP1, ACTG1, PNPT1, MRM3, PDHA1, PDIA3

Column: srep37478-s7.xls-acetyl_and_succinyl_overlap-Gene_name
Caption: Supplementary Table S6
Genes (90): PSMB3, AFG3L2, TCP1, MGME1, HSP90AA1, H3C15, ATP5IF1, RPL18A, EEF2, NPM1, KRT8, RPL8, HSP90AB1, HMGCL, MECR, PITRM1, SOD1, COX4I1, PNPT1, ANXA1, CCT8, HSP90B1, SOD2, NME2, TMSB10, ALDOA, D2HGDH, EEF1G, OGDH, SHMT2, CCT3, CFL1, ATAD3A, ATP5F1A, CLTC, ATAD3B, HSPE1, TUFM, S100A10, SQOR, ABHD10, DLAT, RAN, PPIA, HSPA8, CPOX, GOT2, H1-2, PSMD2, PDHA1, PPIF, DLD, IDH3A, ATP5F1C, H4C1, PARK7, ATP5F1B, GAPDH, CKB, ANXA2, PKM, NIPSNAP1, RPL10A, STOML2, PFKP, ATP5PO, SLC25A5, MRPL47, RPS3, IDH2, MDH2, HSPA9, ENO1, ACOT9, HADHA, ACTG1, MRPS9, RPL23, HDHD3, ATP5PD, NARS2, CS, EZR, H2AC6, LRPPRC, HSPD1, RPL17, SDHA, FASN, HIBCH

Column: srep37478-s5.xls-Annotation_summary-Gene_name
Caption: Supplementary Table S4
Genes (848): RPS19, PDLIM5, RELA, LSM14A, ATP5MF, MRPS9, ERRFI1, PARVA, ECPAS, EGLN1, ZFPL1, PKN1, TMF1, SLAIN2, NLN, ANXA1, ACOX1, ACAP2, EIF4E2, PFDN5, H2BC14, PPIB, SORD, PSMA3, ACSL3, CDK11A, DDX3X, FEN1, PTPN2, FOXO3, METTL3, PGM3, RPL15, NDUFB6, BCLAF1, EIF4G2, PTBP1, TOMM34, CHAMP1, EIF3A, DAP, TRAPPC5, TFIP11, SUMO2, PUM1, GPR179, MYOF, DDX59, NDUFS1, DLD, VARS1, PNPT1, GPALPP1, FBXO11, PRDX6, PSME3IP1, GTSF1, MRPL30, CHTOP, CAPNS1, HADHA, PDIA3, ENAH, MRPS22, TXNDC17, ATP5PF, HNRNPF, HMGCL, SGTA, HBB, SLC25A6, DDX1, SPCS2, XRCC4, ACSF3, PTMS, ACADVL, UBE3A, PRRC2A, RAD51C, SYNRG, BIN2, PLEC, UBE2V2, TALDO1, HNRNPDL, CRTC2, RPL34, SDHA, SAFB, ATAD3B, ZMAT2, PCK1, PPP1CA, THG1L, YWHAZ, SRSF6, MECP2, RPL35A, ZRANB2, SMARCA4, TRIM28, EIF2A, CCT5, RPL18A, MDH2, SARNP, BZW2, IDH1, KAT6B, MEAF6, MATR3, RPL31, NARS1, PFN1, CCT3, RPL8, RBM17, JADE2, SMARCC2, UBE2I, HNRNPM, U2SURP, SRRM1, SCLY, TUBA1C, U2AF2, KRR1, ATRX, COX17, EFHD2, NARS2, LSM12, PSMA4, CLTB, IDH2, STEEP1, ELOA, C9orf78, DOCK7, H2BC13, SQOR, SMCHD1, HSPA1A, KDM3B, AFG3L2, HP1BP3, PSMA6, EPB41L2, USP7, AKAP8L, CLTC, PYGL, MTREX, HSPE1, FLNB, RPS16, RPL29, LBR, JADE3, MLLT1, ARID1A, GPBP1, PDCD6IP, ACTR3, PSMB2, SFSWAP, PDAP1, ADH5, AK1, GDA, MYO1C, WARS1, UBE2N, RPL12, EIF4B, POLD3, ATP5ME, ZMYM3, LGALS1, RPS12, HSPA4L, S100A10, PSMD2, IPO7, LRPAP1, TXN, YWHAB, ESF1, NOB1, CLU, ATP1A1, KRT7, MARCKSL1, RPL22L1, PSME2, BUB3, D2HGDH, DAXX, HNRNPA3, WDR75, MCM3, ACAD9, AKAP12, NCOA7, PSMA2, VDAC3, NUDC, RNF114, SRP68, EEF1G, ADNP, EXOSC5, MVP, YBX1, GOT2, PITRM1, SLC25A5, RPL3, NONO, VRK1, PFDN6, RPS2, RPGRIP1, MYH10, BCAS4, CPNE1, CCNA2, PPP2R1A, PDCD5, NUDT21, PSMD3, ATP2B3, MSL2, PDHA1, ALYREF, VBP1, SERPINB1, RPL4, CFL1, RPL9, ADIRF, RAB21, MYO6, RPL5, PGK1, FXR1, SET, RPS23, FLNA, TRIM33, PPHLN1, LTA4H, CLTA, LIMS1, BRI3BP, ATAD3A, PFKP, TRIR, RPL36AL, TATDN1, RAB18, GTF2F2, DSTN, BLVRA, MACROH2A1, HNRNPA1, TANC2, TMED10, RPS3, UTP23, ING5, CPOX, PPP1R2B, MRPL47, S100A16, RSF1, DHX38, HNRNPU, CASP7, PPP1CB, TUFM, RANBP2, PIBF1, HSPD1, CHORDC1, EPRS1, S100A14, BCAR3, SOD2, SACK1B, RPS10, RPS3A, PKN2, HNRNPC, PSMB3, PTGES3, MGME1, JPT1, DBI, EIF3I, MTPAP, CHMP1B, CIRSR, GNL3, NME2, TECR, SEC23IP, SRP14, ANXA5, EEF2, EMG1, MSN, FER, RPL10A, MCM2, DCXR, GPHN, PIK3CB, CSTB, H4C1, PSIP1, PROSER2, ATP5F1C, DCPS, STMN1, ANXA6, PTMA, ILK, HPF1, RPL13A, CRIP1, NAA30, SKP1, RUVBL1, COPA, SNRPA1, IDH3A, LMAN1, NAE1, RPS7, RPL23, RPL7, DDX17, DOT1L, UBE2K, RARS1, DYNC1H1, SFN, RCN1, HBS1L, TP53BP1, TDRD3, MYH9, EIF3L, LAD1, CAST, CSE1L, ATP5F1B, RPL37A, MTAP, CDC37, REPS1, RAN, YLPM1, SON, H3-3A, NIPSNAP1, GAPDH, MCM4, UBA52, DKC1, RPA1, AHCY, WASHC2A, CDC73, MED8, EZR, NPM1, ZFP36, EIF5A, CCDC124, CEBPZ, INTS1, EIF4A3, CANX, SSRP1, SF3B3, PRRC2C, DDX41, RPL37, BEND5, TCP1, ZFP42, CAMK2D, DNMBP, SERP2, MACROD1, UTP15, ARHGDIA, ACTG1, LRBA, PGAM4, CAP1, NUCLEOLIN, SNF8, IGF2R, HSPA5, CBX3, SH3PXD2B, PPP5C, CAPZA1, TMSB10, GTPBP4, SDF4, CYCS, ATP5F1A, ENO2, CDV3, EP300, RBX1, RPS27, PEX5, RBM5, IMPDH2, RPS15A, HSPA8, PAK2, CTNNA1, PPIL4, RPS20, KPNB1, CNN3, MAT2A, TPR, YWHAQ, FAM107B, PDS5A, XPO5, CYRIB, TASOR2, MDH1, EIF3G, S100A2, RPL26, CS, ATXN2L, HPCAL1, MRTFB, HSPH1, SLC25A1, EIF2AK4, DNMT1, IARS1, BIRC6, DLAT, MRPS12, GSPT1, RPL35, HARS1, FIP1L1, P4HB, ZC3H13, HSD17B4, TPI1, COX4I1, RPS8, UTP3, HMGN5, ZC3H14, RPS24, RPL27A, MBP, KHDRBS1, CAVIN1, LIMA1, PSEN1, CCNB1, PHC3, ACIN1, MRPS7, THRAP3, RPS4X, COPB2, RPL17, SMC3, TPD52, H2BC17, KMT2A, PSMC6, SRSF7, DDX24, NCOR2, LARS1, GPI, EHMT2, SYNCRIP, EDF1, HMGB1, CBLL1, DHX15, RBBP7, YWHAE, KHSRP, H3C15, HTATSF1, NOC4L, EIF4EBP1, EIF4H, ZYX, MICU2, IARS2, WDR1, XRCC5, CCT6A, RPS17, EIF4G1, HDHD3, RPL10, RPL32, ACSS2, RALY, TBCA, RPL18, ASMTL, SERBP1, HMGA1, DNPEP, LMNA, FAM3C, MKI67, MYO9B, PUF60, YIF1A, ZNF638, PMPCB, FARSA, ARPC1B, GOT1, SCAF11, PARP1, STOML2, H2BC11, RPL24, H2BC21, RPS28, BAG2, DIP2B, SOD1, RPL6, PCBD1, DDX39A, NFIL3, RBM14, BRIX1, SNX1, SRSF2, GART, TUT7, SSB, H2BC5, TMED7, RPS25, DDX5, ATP5PD, HINT1, S100A4, PARK7, CCT8, CCDC86, MTA2, HSP90AB1, PPM1G, MDC1, PPIL2, GTF2I, PKM, PLAA, NPEPPS, CMBL, PCID2, TFRC, ACTN4, RPL38, TRAP1, GLUD1, LDHA, POLR2A, NUP153, AHNAK, TKT, ACOT9, PLIN3, LRPPRC, HNRNPL, FOXO1, TMPO, ACTA1, PSMD1, ACTR6, PPIA, DRAP1, SNRPB2, WNT9A, TUBB, H2AC14, NDUFS5, TDRD1, NACA, HNRNPA0, SRSF1, SRP72, MRPL24, EEF1D, RNASEH2B, EIF2S3, NAP1L1, ATP5IF1, CDK1, RBM26, SFXN1, HSPA9, MYC, ALDOA, PRP4K, TPM4, NDUFA10, H2BC15, ARFGAP3, ERC2, TOP1MT, EPCAM, TMSB4X, COIL, HCFC1, ANLN, CALM1, IMPACT, NOP10, H2AC6, UQCC2, PAPSS1, CHRAC1, TIAM1, EXOSC10, MSI2, WBP11, FSCN1, MAP3K20, CKB, GTPBP10, INTS4, ZNF292, PRDX3, KRT18, PSMD7, CSRP2, UBN2, MGA, BRPF3, PCNP, EEF1E1, LDHB, PPL, CSRP1, RCC2, PYCR2, RPS11, NKRF, RPN1, ABHD10, ATP5PO, TUBB4B, EXOC4, STIP1, DDX47, RECQL5, HMGB2, REXO2, CCDC12, PABIR2, EIF4A1, CUEDC2, LAP3, TPX2, PSMC1, TMEM185B, EEF1A2, CTTN, NSRP1, PPP4R3A, HNRNPR, JMJD1C, SPTY2D1, MRPS28, PPAT, HNRNPD, HYPK, CLSPN, ZNF207, TSR1, CREBBP, S100A6, PRKDC, HNRNPK, PHF5A, TPD52L2, VDAC1, TRMT5, PPIF, FDPS, ATP5PB, FASN, SHMT2, HDAC1, ME1, ANXA2, ACOT7, QSER1, MAP4, FH, CLYBL, CCNT1, GDI2, RPL21, SUPT16H, SF3A3, BAD, SLC25A3, PABPC1, KDM5C, MCRIP1, G3BP1, EIF3D, POLL, TOMM70, ZNF79, ANXA11, ARCN1, HNRNPA2B1, PSMA7, H1-2, CTDP1, CUTC, GRPEL1, HMGCS1, PRDX1, NFKB1, CCT2, RPL19, TNPO1, PLCG1, ZNF48, ASL, GOT1L1, U2AF1, BRD1, WDR33, KRT8, HIBCH, RANBP1, NCAPD3, RB1, LASP1, PBK, TOP1, UBE2H, OGDH, KRT19, MAGOH, UBE2V1, CRIP2, TK1, UBE2M, ALDH1A3, NAA50, MED17, NOP58, YARS1, RSL1D1, PHB2, ENO1, HDLBP, PHACTR2, SIN3A, NSUN2, CNBP, PPME1, FRA10AC1, PDHX, EEF1B2, DDX39B, MED6, OAT, EIF3B, CAD, HMBS, FABP5, XRCC6, CSDE1, HSP90B1, ITPRID2, RUVBL2, PSMC5, SDHAF4, TCOF1, PABPN1L, TMA7, TXNDC5, RPL28, ARPP19, KLF15, RPS21, SRRM2, PRPF31, ELP2, PPIG, XPO1, OCIAD2, PRPF40A, SNRNP70, ADAR, RPL14, NUCB1, TARS1, DDX21, NOLC1, ITGB1, RBMX, CAV1, RPL7A, MAP7, AHCTF1, MAPRE1, XRCC1, CENPF, EIF3C, CASP8AP2, MRPL45, MECR, COTL1, ABCE1, HSP90AA1, RBBP4, CHERP, NKAP, RPS29, LSG1
